Paper: PMC3527487
Gene lists read by software from the paper's tables and supplementary files (Rummagene). Names were converted to human gene symbols, whatever the organism studied; row order is not kept.

Column: pone.0049892.s007.docx-1-GENE
Caption: reagent (sc-37100) was also used. Primer pairs used in RT-PCR reactions are listed in **Table S2**  Oligonucleotides used for ChIP- and RT-qPCR. List of all oligonucleotides used in this study.(DOCX)  Click here for additional data file
Genes (5): ABHD2, FLNA, KIF20A, RAC2, RHOF

Column: pone.0049892.s006.xls-microarrays_all-Gene_Name; pone.0049892.s006.xls-microarrays_all-Genes_Affy
Caption: showed significant expression changes upon GABPA depletion, with most (58%) showing upregulation (Fig. 2A; **Table S1**)  Lists of GABPA regulated genes. Summary of expression microarray data of gene expression changes in MCF10A cells following GAPBA depletion. Direct targets are inferred by comparing to GABPA occupancy as inferred from ChIP-seq analysis (see text for details).(XLS)  Click here for additional data file
Genes (1929): ABAT, ABCA6, ABCC1, ABCC3, ABCC4, ABCC5, ABCC9, ABCF2, ABHD10, ABHD11, ABHD13, ABHD5, ABITRAM, ABLIM2, ABRAXAS1, ABTB3, ACAT2, ACBD5, ACCS, ACD, ACKR3, ACOX2, ACSS3, ACTR1A, ACTR3, ACY1, ACYP1, ADAM12, ADAM23, ADAM9, ADAMTS13, ADAMTS6, ADCY9, ADGRF4, ADGRL1, ADGRL3, ADORA2B, ADRM1, ADSL, ADTRP, AFAP1L1, AFF1, AFF4, AGA, AGFG1, AGPS, AGR2, AHNAK, AHRR, AHSA1, AIFM2, AIM2, AJUBA, AK2, AKAP9, AKR1B10, AKT1, AKT3, ALDH1A3, ALDH1L2, ALG14, ALKBH5, ALS2CL, ALYREF, AMACR, AMFR, AMY1A, AMY1B, AMY1C, AMY2A, AMY2B, ANAPC1, ANGPT1, ANKH, ANKHD1, ANKRD29, ANKRD37, ANKRD44, ANKRD50, ANKS6, ANLN, ANTKMT, ANTXR1, ANXA3, AOPEP, AP1M2, AP3B2, AP5Z1, APH1B, APIP, APOBEC3A, APOBEC3B, APOBEC3G, APOM, APOO, APPL1, AREL1, ARHGAP21, ARHGAP25, ARHGAP35, ARHGAP5, ARHGDIB, ARHGEF1, ARHGEF9, ARID4A, ARK2C, ARL2BP, ARL5A, ARL6, ARL6IP4, ARMC9, ARMCX3, ARNT, ARRDC3, ASAH2B, ASB1, ASF1B, ASL, ASMTL, ASPM, ATAD5, ATF2, ATF3, ATF5, ATG12, ATG5, ATOH8, ATOSA, ATP10A, ATP10B, ATP11B, ATP11C, ATP2B2, ATP2B4, ATP2C2, ATP5MC1, ATP6V0A2, ATP8B2, ATP9B, ATRN, ATRX, ATXN1, AUNIP, AURKA, AURKAIP1, AURKB, AVPI1, AXL, AZI2, B3GNT3, B4GALT4, BANF1, BBIP1, BBOF1, BCAN, BCL2A1, BCL2L11, BCL6, BCOR, BCS1L, BDKRB1, BDKRB2, BDP1, BEGAIN, BEND6, BEND7, BHLHE40, BIRC3, BIRC5, BKGD, BLM, BLOC1S6, BLTP1, BLVRA, BMP2, BNIP3L, BOLA2, BOLA2B, BPTF, BRPF3, BTBD8, BTG1, BTG2, BTNL8, BTRC, BUB1B, BUB3, C10orf90, C12orf57, C17orf58, C19orf12, C1QTNF3, C1S, C1orf21, C2orf42, C2orf68, C3, C3AR1, C3orf38, C3orf62, C5, C5orf22, C6orf141, CA13, CA3, CA5B, CAB39, CAB39L, CACHD1, CACNA2D3, CACNB2, CACNB3, CALD1, CAMK2B, CAMSAP2, CAPN3, CAPN6, CARD19, CARS2, CASK, CASP1, CATSPERE, CAV1, CBFB, CBLB, CBR3, CBX5, CC2D2A, CCDC102A, CCDC122, CCDC18, CCDC186, CCDC40, CCDC82, CCDC90B, CCDC9B, CCNA1, CCNA2, CCNB1, CCNB2, CCNE2, CCNG1, CCNG2, CCNL2, CCNT2, CCNYL1, CCPG1, CCT2, CCT7, CD14, CD164, CD24, CD44, CDC14B, CDC20, CDC25A, CDC25C, CDC50A, CDC6, CDCA2, CDCA3, CDCA4, CDCA5, CDCA8, CDH13, CDIN1, CDK4, CDK5R1, CDKL3, CDKN1B, CDKN3, CDO1, CDRT4, CDS2, CELSR1, CEMIP2, CENATAC, CENPA, CENPH, CENPI, CENPM, CENPN, CEP126, CEP162, CEP290, CEP350, CEP41, CEP89, CERS6, CES1, CFAP251, CFAP298, CFAP68, CFAP70, CFAP97, CFI, CH25H, CHCHD4, CHCHD5, CHCHD7, CHD2, CHD3, CHD6, CHD9, CHI3L1, CHI3L2, CHMP2B, CHPT1, CHST12, CHST2, CHST4, CHSY1, CIAO1, CIAO2B, CIB1, CIRBP, CISD3, CITED2, CKAP2L, CKLF, CKMT1A, CKMT1B, CKS1B, CKS2, CLCN5, CLDN7, CLEC2D, CLGN, CLIC1, CLIC3, CLK4, CLMN, CLN5, CLN8, CLP1, CMKLR2, CNBD2, CNNM2, CNOT3, COA1, COA4, COG1, COG2, COG6, COL12A1, COL27A1, COL4A1, COL4A4, COL4A5, COL6A1, COL7A1, COMMD5, COQ3, CORO2B, CORO7, COX19, CPAP, CPEB2, CPM, CPQ, CPT1B, CRACD, CRBN, CRCT1, CREBBP, CREBRF, CREM, CRIP2, CROT, CRYBG2, CSAD, CSF3R, CSMD3, CSNK1A1, CSNK2A2, CSRP2, CSTF3, CTDSPL2, CTH, CTNNAL1, CTNNB1, CTSF, CUX1, CUX2, CXCL10, CXCL11, CXCR4, CYB5D2, CYB5R5, CYBRD1, CYP27B1, CYP2U1, CYP39A1, DBF4, DBNDD2, DBNL, DBT, DCLK1, DCN, DCP2, DCTN4, DCTPP1, DCUN1D1, DDAH1, DDI2, DDIAS, DDIT3, DDT, DDX39A, DDX54, DEPTOR, DERL1, DESI2, DHFR, DHRS11, DHRS7B, DHX9, DICER1, DIDO1, DIXDC1, DKC1, DKK1, DLG5, DLGAP5, DLX2, DMAC2L, DNAAF2, DNAI4, DNAJB4, DNAJB5, DNAJB9, DNAJC16, DNLZ, DOCK10, DOCK2, DOCK8, DOP1A, DORIP1, DPH5, DPY19L3, DQX1, DRAP1, DSC2, DSCC1, DSEL, DSG3, DST, DTL, DUSP10, DUSP6, DUT, DZIP3, E2F5, EBF1, EBNA1BP2, EBP, ECE2, ECM2, ECT2, EEA1, EED, EEF1D, EEF2K, EFCAB11, EFCAB6, EFHC1, EFNB3, EGFLAM, EGR3, EIF1B, EIF2B2, EIF3C, EIF4E2, EIF5A, ELAC1, ELAPOR2, ELK4, ELL3, ELMO2, ELOA, EMC1, EMC3, EME2, EMG1, EMP1, ENC1, ENDOD1, ENOX2, ENPP5, ENSA, EP300, EPB41L5, EPCAM, EPHA4, ERAP1, ERBB3, ERC2, ERMAP, ERO1B, ERP44, ESCO2, ESR1, ETF1, ETNK1, ETV1, ETV4, EVI2A, EVI2B, EXO1, EXOSC3, EXOSC4, EZH1, F12, F2R, F3, FAAP20, FABP5, FAM110B, FAM111B, FAM117A, FAM120AOS, FAM13B, FAM229B, FAM241B, FAM3C, FAM43A, FAM53A, FAM81A, FAM91A1, FAM9B, FAN1, FANCB, FANCI, FANCM, FANK1, FARP1, FAXDC2, FBN1, FBN2, FBXL14, FBXO15, FBXO38, FBXO45, FBXO9, FBXW4, FDPS, FEN1, FGFBP1, FGFR2, FGR, FHIP2A, FHOD1, FIBP, FIGNL1, FILIP1L, FIRRM, FIS1, FJX1, FKBP15, FKBP4, FLCN, FLI1, FLRT3, FLVCR2, FMN2, FN1, FNBP1, FNBP4, FNDC3B, FNIP1, FNTB, FOLR3, FOSL1, FOXK1, FOXM1, FOXN3, FOXO1, FOXQ1, FRAS1, FRAT2, FRY, FSCN1, FSTL1, FSTL3, FUBP3, FUOM, FUT3, FYTTD1, FZD4, GAB1, GABPA, GABPB1, GADD45B, GALK2, GALNT15, GALNT16, GALNT4, GAPDH, GAR1, GAS1, GAS2L3, GATA3, GATA6, GATAD2A, GBA2, GBP4, GBP6, GCC2, GCFC2, GCH1, GCSAM, GDA, GDAP1, GDE1, GDPD1, GFUS, GGA1, GGCT, GIGYF2, GINS1, GINS2, GINS3, GJB2, GK5, GLI3, GLIPR1, GLIS2, GLMP, GMEB1, GMNN, GMPPB, GNG11, GNG2, GNPTAB, GNPTG, GNRH1, GNS, GOLGA8A, GOLGA8B, GOLGB1, GOLIM4, GON7, GOPC, GOSR1, GPAM, GPATCH2, GPATCH4, GPC6, GPNMB, GPR137B, GPR160, GPR161, GPR180, GPRASP3, GPRC5B, GRB10, GSE1, GSK3B, GSPT1, GSTA4, GSTO1, GSTT2, GTSE1, GUCY1B1, H1-2, H2AC11, H2AC6, H2AC7, H2AC8, H2AX, H2BC5, H2BC9, H3C10, H3C4, H3C6, H4C11, H4C14, H4C15, H4C8, HACD2, HAPSTR1, HASPIN, HBEGF, HCCS, HDAC5, HDAC8, HDAC9, HDHD2, HEATR4, HECTD4, HECW2, HEG1, HELZ, HERC4, HGSNAT, HHAT, HIPK2, HIPK3, HIRIP3, HJURP, HK2, HLA-DMA, HLA-DPA1, HLA-DPB1, HMBOX1, HMBS, HMGA2, HMGB2, HNRNPA1, HNRNPL, HOXA3, HOXA5, HOXC13, HPF1, HPGD, HPS4, HPSE, HS2ST1, HS3ST3A1, HSBP1, HSD11B1, HSD17B1, HSPA13, HSPA1A, HSPA1B, HSPG2, HTATSF1, IBA57, ICA1, ICAM3, ID2, IDH1, IDH3A, IDO1, IDS, IER3, IFI44, IFI44L, IFIT2, IFIT5, IFNB1, IFNL1, IFNL2, IFNL3, IFNLR1, IFT22, IFT57, IFT70A, IFTAP, IGF1R, IGF2R, IGFL1, IL11RA, IL13RA1, IL17RD, IL18, IL1B, IL1R1, IL1RAP, IL1RN, IL31RA, IL4I1, IL6R, IL7, INF2, INO80C, INPP5A, INSC, INSIG1, IPMK, IRF6, IRS2, ISG20, ISM1, ISY1, ITCH, ITGA4, ITGB1BP1, ITGB4, ITM2A, ITPA, ITPR2, ITPRIPL2, ITSN1, IVL, JDP2, JMJD1C, JMJD6, JMY, JUN, KANK2, KANSL1L, KATNBL1, KBTBD6, KBTBD8, KCND1, KCNK1, KCNK7, KCNMB4, KCNN4, KCTD12, KCTD14, KCTD18, KCTD20, KDELR3, KHK, KIAA1217, KIAA1958, KIF13A, KIF14, KIF1B, KIF20A, KIF22, KIF2C, KITLG, KLF11, KLF3, KLF8, KLF9, KLHDC8A, KLHL24, KLHL27, KLHL31, KLHL5, KLRD1, KMT2A, KMT2C, KMT2E, KNL1, KNSTRN, KPNA5, KPNA6, KRT14, KRT15, KRT16, KRT18, KRT25, KRT6B, LACC1, LACTB, LAMA5, LAMB1, LAMC1, LAMP2, LAMP3, LARP6, LARS1, LATS2, LCA5, LCMT2, LCN2, LCORL, LDB3, LENG8, LEPR, LEPROT, LETM2, LFNG, LGALS8, LGALSL, LIFR, LIMK2, LIN7B, LIPG, LIPT1, LMAN2, LMO2, LONRF1, LOX, LOXL2, LPCAT2, LPGAT1, LPIN1, LPP, LRATD2, LRBA, LRCH3, LRIF1, LRIG2, LRP12, LRR1, LRRC23, LRRC49, LRRC57, LRRC59, LRRK2, LRRN3, LSM1, LSM5, LTBP1, LTBP2, LTF, LURAP1L, LYAR, LYPLA1, LYPLA2, LYRM1, LYSET, LYSMD2, LYST, LZTFL1, MACROH2A1, MACROH2A2, MAD2L1, MAF, MAGEF1, MALL, MAMDC2, MAN1A2, MAN2A1, MAN2B1, MAN2B2, MANSC1, MAOA, MAP3K2, MAP3K6, MAP3K7CL, MAP3K8, MAP6D1, MAP7D2, MAP7D3, MAPK7, MAPK8, MARCHF5, MARCHF8, MARCKS, MARCKSL1, MARCO, MARF1, MATN2, MATN3, MATR3, MBD4, MBD6, MBNL2, MBP, MCFD2, MCM10, MCM3, MCM4, MCM5, MCM7, MCUB, MDFIC, MEA1, MECP2, MED11, MED13L, MED8, MEGF6, MEIS1, MELK, MELTF, MERTK, METTL21A, METTL2A, METTL2B, METTL8, MFAP3L, MFAP5, MGAT4A, MGLL, MGST2, MICAL3, MICB, MIDN, MILR1, MINDY2, MINPP1, MISO1, MITF, MLKL, MLXIP, MMAA, MMP19, MND1, MOAP1, MOSPD2, MPHOSPH6, MPV17, MPZL2, MR1, MRGPRF, MRGPRX3, MRPL11, MRPL27, MRPL30, MRPL35, MRPL4, MRPL54, MRPS16, MRPS25, MRS2, MRTFB, MSN, MTDH, MTF1, MTFR1, MTFR2, MTLN, MTMR9, MTO1, MTPN, MTSS1, MUC5B, MYBL2, MYG1, MYO10, MYO19, MYSM1, MZF1, MZT1, N4BP1, N4BP2L1, N4BP2L2, NAGPA, NASP, NAV2, NBEA, NBPF1, NCAPG, NCAPH, NCBP1, NCOA1, NCOR2, NDC80, NDRG3, NDUFAF5, NDUFB6, NEBL, NEDD4, NEIL3, NEK2, NEK9, NEO1, NEURL1B, NF1, NFE2L3, NFIL3, NFKB1, NFYA, NGRN, NHLRC3, NIBAN1, NISCH, NIT1, NKIRAS1, NME1, NMU, NNT, NOC2L, NOLC1, NOP10, NOP9, NPAS4, NPEPL1, NPY1R, NQO1, NR1D2, NR2C2AP, NR3C1, NRDC, NRGN, NSFL1C, NSMCE4A, NT5C, NTAQ1, NTMT1, NUAK1, NUB1, NUBP1, NUDC, NUDT1, NUDT13, NUDT15, NUDT16, NUDT18, NUDT22, NUF2, NUMB, NUP85, NUPR1, NUSAP1, NVL, OCIAD2, OGA, OGDH, OGFOD1, OGT, OLAH, OPA1, OPN3, ORC1, ORMDL1, OSBPL7, OSTM1, OTUD3, OXSR1, P2RX5, P4HA3, P4HB, PAAF1, PABPC4, PAFAH1B1, PAG1, PAIP2B, PAK1IP1, PAK2, PALM2AKAP2, PANK1, PAPLN, PAPOLA, PAPPA, PAQR4, PAQR8, PARVA, PATJ, PBDC1, PBK, PBLD, PBX1, PCDH9, PCDHA1, PCDHA10, PCDHA11, PCDHA12, PCDHA13, PCDHA2, PCDHA3, PCDHA4, PCDHA5, PCDHA6, PCDHA7, PCDHA8, PCDHA9, PCDHAC1, PCDHAC2, PCDHB10, PCDHB14, PCED1B, PCGF3, PCGF5, PCMTD2, PCSK1, PCSK5, PCSK6, PCYOX1, PCYOX1L, PDCD1LG2, PDCL3, PDE4DIP, PDE7A, PDE7B, PDGFC, PDHX, PDK4, PDPR, PDS5A, PDSS1, PDXK, PDZD2, PEA15, PELO, PEX19, PGM2L1, PGP, PHC1, PHEX, PHF14, PHF19, PHF20, PHF21A, PHIP, PHLDA2, PHTF1, PI3, PI4K2A, PID1, PIGC, PIGL, PIGM, PIGP, PIGV, PIH1D1, PIK3AP1, PIK3CA, PIK3R1, PILRB, PIMREG, PJVK, PKD1, PLAG1, PLAGL1, PLAGL2, PLAU, PLAUR, PLCXD2, PLD1, PLEK2, PLEKHA1, PLEKHA7, PLEKHG4, PLGLB1, PLGLB2, PLGRKT, PLK4, PLPP5, PM20D2, PNISR, PNKD, PNRC2, POFUT4, POGK, POLA2, POLD2, POLDIP2, POLE2, POLE3, POLR1D, POLR2G, POMT1, POP5, PPAN, PPARD, PPIC, PPIL6, PPM1G, PPP1CA, PPP1R35, PPP2R2B, PPP2R2C, PPP4C, PPP4R4, PRC1, PRDM4, PRELID1, PREPL, PRICKLE2, PRKAA1, PRKAA2, PRKAB2, PRKAR2A, PRKAR2B, PRKCZ, PRKD3, PRKRA, PRPF38B, PRPS2, PRR3, PRXL2C, PSCA, PSMB10, PSMC3, PSMC3IP, PSMD13, PSME3, PSPC1, PSRC1, PTAFR, PTAR1, PTBP2, PTK2, PTPN14, PTPN4, PTPRG, PTPRM, PTPRS, PTRH2, PTS, PTTG1, PTTG1IP, PTX3, PURB, PVRIG, PWWP2A, PWWP3B, PXDN, PXK, PXYLP1, PYROXD1, QRSL1, QSER1, R3HCC1L, RAB17, RAB20, RAB23, RAB25, RAB27A, RAB27B, RAB30, RAB33B, RAB3IP, RABEPK, RABGAP1L, RABGGTA, RABL2A, RABL2B, RAC2, RAC3, RACGAP1, RAD1, RAD23A, RAD51, RAD51AP1, RAD52, RAD54L, RANBP1, RANBP17, RAP2B, RAP2C, RAPGEF5, RARRES1, RASAL2, RASSF6, RBM3, RBM33, RBM43, RBM47, RBM4B, RBMS3, RBPJ, RC3H2, RCBTB2, RCOR3, RDH10, RECK, REPS2, RETREG2, RETREG3, REV3L, RFC2, RFC3, RFC4, RFLNB, RFTN1, RFX5, RGPD4, RGPD5, RGPD6, RGS5, RHBDD1, RHCE, RHD, RHEBL1, RHOB, RHOC, RHOD, RHOF, RHOU, RIC1, RIF1, RILPL2, RIMKLB, RIMOC1, RIMS2, RIOK1, RIT1, RMDN1, RMDN2, RMI2, RMND5A, RMND5B, RNASE4, RNASEH2A, RNF103, RNF125, RNF128, RNF138, RNF146, RNF152, RNF170, RNF180, RNF182, RNF213, RNF32, RNFT2, RNPC3, ROBO1, ROR1, RORA, ROS1, RPAIN, RPL10L, RPL27A, RPL37, RPP40, RPS24, RPS6KA5, RRM1, RRM2, RRP36, RRP7A, RRP8, RSBN1, RSF1, RSL1D1, RSRP1, RTN1, RUFY2, RUMY1, RUMY2, RUVBL1, RYBP, RYR2, S1PR2, SACK1D, SAMD5, SAMTOR, SAP30, SAP30L, SAPCD2, SCAMP1, SCD, SCG5, SCML1, SCNN1A, SCNN1B, SCNN1G, SDC2, SDCBP2, SDSL, SEC16B, SEC22C, SEC23B, SECISBP2L, SEL1L, SELENOM, SELENOP, SEMA3A, SEMA4G, SEMA6D, SENP1, SERF2, SERINC1, SERINC4, SERP1, SERPINA5, SERPINB1, SERPINB13, SERPINB3, SERPINB4, SERPINB6, SERPINB8, SERPINE2, SERPINI1, SERTAD4, SETBP1, SETD4, SFTPD, SGCD, SGCE, SGK1, SH2B3, SH3BGRL3, SH3BP4, SH3KBP1, SHLD1, SHTN1, SIAH1, SIDT2, SIK2, SIRT2, SIRT3, SIRT4, SIX1, SIX4, SKIC3, SKIL, SKP1, SKP2, SLAMF7, SLC12A6, SLC16A4, SLC16A9, SLC1A3, SLC20A1, SLC22A23, SLC25A14, SLC25A19, SLC25A37, SLC25A40, SLC26A11, SLC27A2, SLC27A5, SLC28A3, SLC2A11, SLC2A5, SLC30A7, SLC35B3, SLC35B4, SLC35E1, SLC35E2B, SLC35F3, SLC35G1, SLC39A4, SLC43A3, SLC44A5, SLC47A2, SLC49A4, SLC4A11, SLC4A7, SLC52A2, SLC7A2, SLCO4A1, SLFN5, SMAD1, SMAD6, SMAD7, SMAP2, SMARCA2, SMARCD3, SMC1B, SMG1, SMIM19, SMIM29, SMPD1, SMURF1, SNCA, SNRNP35, SNRPA1, SNRPB, SNRPD1, SNX16, SNX24, SNX8, SOCS5, SORBS2, SOS2, SOX4, SP1, SP140L, SPAG5, SPARC, SPATA18, SPATA7, SPC24, SPC25, SPEF2, SPG11, SPHK1, SPIN2A, SPIN2B, SPINK6, SPIRE1, SPMIP4, SPOPL, SPPL2A, SPRR1A, SPRR1B, SPRY4, SPX, SRBD1, SRD5A3, SRM, SRR, SRSF3, SSH2, SSPN, SSRP1, SSX2IP, ST3GAL6, ST7L, STAM2, STAMBPL1, STARD4, STEAP1, STK35, STK38, STK38L, STK39, STK4, STMN3, STN1, STON2, STRADB, STUB1, STX16, STX6, STX7, STXBP4, STXBP5, STYX, SULF2, SULT1A1, SULT1A2, SULT1A3, SULT1A4, SULT1E1, SURF2, SUSD5, SYK, SYNCRIP, SYNE2, SYNE3, SYNGR3, SYS1, TAF1B, TAF5, TAF9B, TAFA1, TAFA2, TBC1D32, TBCE, TBL1X, TBX3, TCF12, TCF19, TCF4, TCF7L2, TDP1, TDRD6, TDRKH, TENT5C, TESMIN, TFB1M, TFDP2, TFPI, TFPT, TGFBR2, TGFBR3, TGIF1, THAP2, THBS1, THEM4, THRAP3, THRB, THUMPD3, TIGD1, TIGD7, TIMM10, TIMM8A, TIMM8B, TIMP1, TIMP3, TINF2, TIPARP, TLCD1, TLCD5, TMA16, TMED5, TMEM100, TMEM135, TMEM141, TMEM154, TMEM161B, TMEM168, TMEM17, TMEM171, TMEM177, TMEM181, TMEM192, TMEM223, TMEM245, TMEM260, TMEM267, TMEM45A, TMEM51, TMEM80, TMEM87B, TMEM88, TMEM9B, TMF1, TMPO, TMPRSS3, TMSB15B, TMT1A, TMTC2, TNC, TNFAIP8, TNFRSF10D, TNFSF10, TNFSF13B, TNIK, TNPO3, TNRC18, TNRC6B, TNS3, TOE1, TOMM70, TOP6BL, TOR1AIP2, TOR3A, TOR4A, TP53INP2, TPM1, TPP1, TPST1, TRA2A, TRAF3IP3, TRAIP, TRAM2, TRAPPC4, TRDMT1, TREX1, TREX2, TRIM35, TRIM59, TRIM73, TRIP11, TRIP13, TROAP, TRPC4, TRPM7, TRPS1, TSC22D3, TSGA10, TSLP, TSPAN31, TTBK2, TTC3, TTC39B, TTC5, TTC9B, TTL, TUBA4A, TUBAL3, TUBB4B, TUBG1, TUG1, TULP4, TUSC3, TXN2, TYMS, UBA5, UBALD2, UBE2C, UBE2D3, UBE2M, UBE2T, UBE3A, UBIAD1, UBL3, UBR7, UCHL5, UCK2, UGT3A1, ULK2, ULK3, ULK4, UMPS, UNC119B, UNKL, UPP1, UQCC1, UQCC3, USP1, USP11, USP2, USP30, USP31, USP34, USP40, USP42, USP46, USP48, USP54, UTP25, VCAN, VCPKMT, VEZF1, VKORC1L1, VMP1, VPS13A, VPS13B, VPS13C, VPS41, VRK1, VRK3, VSNL1, VTI1A, WARS1, WASHC1, WASHC4, WDR19, WDR3, WDR4, WDR74, WDSUB1, WFDC5, WIPF1, WIPF2, WNT5A, WNT8B, WSB1, WWOX, XDH, XK, XPNPEP2, XRN1, YPEL2, YPEL3, YPEL5, YRDC, YTHDC2, YTHDF3, ZBED4, ZBTB1, ZBTB10, ZBTB3, ZBTB35, ZBTB4, ZBTB42, ZBTB43, ZC3H12C, ZC3H18, ZC3H6, ZC3H8, ZC3HAV1L, ZCCHC24, ZCCHC9, ZDBF2, ZDHHC6, ZEB2, ZFHX3, ZFP64, ZFP90, ZKSCAN1, ZMIZ1, ZMYM2, ZMYM5, ZMYM6, ZNF10, ZNF112, ZNF117, ZNF12, ZNF138, ZNF14, ZNF140, ZNF141, ZNF148, ZNF18, ZNF182, ZNF195, ZNF207, ZNF211, ZNF223, ZNF224, ZNF23, ZNF230, ZNF234, ZNF236, ZNF25, ZNF250, ZNF251, ZNF254, ZNF26, ZNF264, ZNF268, ZNF273, ZNF280D, ZNF286A, ZNF302, ZNF304, ZNF317, ZNF320, ZNF322, ZNF33B, ZNF346, ZNF350, ZNF354A, ZNF367, ZNF383, ZNF391, ZNF404, ZNF416, ZNF420, ZNF426, ZNF432, ZNF44, ZNF449, ZNF451, ZNF462, ZNF468, ZNF496, ZNF511, ZNF514, ZNF528, ZNF532, ZNF547, ZNF559, ZNF564, ZNF567, ZNF569, ZNF571, ZNF573, ZNF581, ZNF585A, ZNF585B, ZNF587, ZNF596, ZNF599, ZNF608, ZNF611, ZNF613, ZNF614, ZNF615, ZNF616, ZNF624, ZNF628, ZNF641, ZNF654, ZNF658, ZNF697, ZNF70, ZNF701, ZNF750, ZNF780A, ZNF782, ZNF785, ZNF789, ZNF79, ZNF805, ZNF814, ZNF823, ZNF83, ZNF846, ZNF862, ZNF91, ZNG1A, ZNG1B, ZNG1F, ZSCAN12, ZSCAN2, ZSCAN20, ZSCAN30, ZSWIM6, ZSWIM8, ZWILCH, ZWINT

Column: pone.0049892.s006.xls-microarrays_ChIP-seq-Gene_Name; pone.0049892.s006.xls-microarrays_ChIP-seq-Genes_Affy
Genes (677): ABCC5, ABHD13, ABITRAM, ACAT2, ACBD5, ACD, ACKR3, ACTR1A, ACYP1, ADGRL3, ADRM1, ADSL, AFAP1L1, AGPS, AHNAK, AHSA1, AK2, AKT1, ALG14, ALKBH5, ALS2CL, ALYREF, ANKH, ANKHD1, ANKRD37, ANKRD44, ANKS6, ANTKMT, ANTXR1, AOPEP, AP5Z1, APPL1, AREL1, ARHGAP21, ARHGAP25, ARHGEF1, ARID4A, ARL2BP, ARL6, ARL6IP4, ARMC9, ARRDC3, ASB1, ASF1B, ATG5, ATOSA, ATP11B, ATP5MC1, ATP6V0A2, ATP8B2, AURKAIP1, AZI2, BBIP1, BCAN, BCL2L11, BCL6, BCOR, BCS1L, BEGAIN, BLM, BLOC1S6, BTG1, BTRC, BUB3, C12orf57, C19orf12, C2orf42, C2orf68, C3orf38, C5orf22, CAB39, CAB39L, CACHD1, CAMK2B, CARS2, CBLB, CCDC102A, CCDC82, CCDC90B, CCT2, CCT7, CD164, CDC20, CDC50A, CDC6, CDCA3, CDCA5, CDCA8, CDK4, CDKL3, CDRT4, CENATAC, CENPH, CEP41, CFAP298, CFAP68, CFAP97, CHCHD4, CHD2, CHD6, CHSY1, CIAO1, CIAO2B, CIB1, CIRBP, CISD3, CKLF, CKS1B, CKS2, CLN5, CLN8, CLP1, CNOT3, COA1, COG1, COL6A1, COMMD5, COQ3, CPEB2, CREBRF, CREM, CSAD, CSNK2A2, CSTF3, CTDSPL2, CUX1, CUX2, CYP27B1, DBNL, DCP2, DCTN4, DCTPP1, DCUN1D1, DDIAS, DDX39A, DDX54, DERL1, DESI2, DHFR, DHRS11, DHRS7B, DIDO1, DKC1, DLG5, DLGAP5, DNAAF2, DNAI4, DNAJB5, DNLZ, DOCK10, DOCK2, DPH5, DPY19L3, DSCC1, DUSP6, DUT, DZIP3, E2F5, EBF1, EED, EEF1D, EFCAB11, EFCAB6, EFHC1, EIF1B, EIF2B2, EIF4E2, ELAC1, ELK4, ELMO2, ELOA, EMC1, EMC3, ENOX2, ENSA, EP300, ERC2, ERP44, ESCO2, ETF1, EXO1, EXOSC3, EXOSC4, FAAP20, FAM120AOS, FAM13B, FAM241B, FAM91A1, FAN1, FANCI, FANCM, FBXL14, FBXO38, FBXW4, FDPS, FEN1, FIBP, FIS1, FKBP15, FLI1, FNBP4, FNTB, FOXK1, FOXN3, FRAS1, FRAT2, FSCN1, FUBP3, GABPA, GABPB1, GALK2, GAPDH, GAR1, GATAD2A, GBA2, GCC2, GCFC2, GCH1, GDAP1, GFUS, GGA1, GGCT, GINS1, GINS2, GINS3, GJB2, GLIS2, GNG2, GNPTG, GOLGB1, GON7, GOSR1, GPATCH2, GPATCH4, GPC6, GPR160, GPR180, GSE1, GSK3B, GSPT1, GSTO1, GUCY1B1, H4C8, HASPIN, HBEGF, HCCS, HDAC5, HDHD2, HECW2, HERC4, HJURP, HK2, HMBS, HNRNPL, HPF1, HSBP1, HSD17B1, HSPA13, IBA57, IDH3A, IER3, IFT22, IFT70A, INO80C, INPP5A, ISY1, ITGB1BP1, ITPA, JMJD1C, JMJD6, JUN, KBTBD8, KCNK1, KCNMB4, KCTD12, KCTD20, KIAA1958, KIF14, KIF20A, KLHL24, KLHL27, KMT2A, KNSTRN, LARS1, LCMT2, LCN2, LCORL, LDB3, LEPROT, LETM2, LFNG, LGALS8, LIMK2, LIPG, LIPT1, LMAN2, LONRF1, LRIF1, LRRC59, LSM1, LSM5, LYPLA2, LYSET, LZTFL1, MACROH2A1, MAD2L1, MAGEF1, MAN1A2, MANSC1, MAP3K8, MAPK7, MARF1, MCFD2, MCM10, MCM3, MCM5, MCM7, MDFIC, MEA1, MED11, MED8, MELK, METTL21A, METTL2A, METTL2B, METTL8, MFAP3L, MGAT4A, MICAL3, MIDN, MINPP1, MMAA, MND1, MOSPD2, MPV17, MRPL27, MRPL30, MRPL54, MRPS16, MTF1, MTFR2, MTMR9, MTO1, MTPN, MYG1, MZF1, MZT1, N4BP1, NASP, NCOR2, NDUFB6, NEK9, NFE2L3, NFYA, NGRN, NKIRAS1, NNT, NOC2L, NOLC1, NOP10, NR3C1, NRDC, NSFL1C, NSMCE4A, NT5C, NTMT1, NUB1, NUBP1, NUDC, NUDT15, NUDT22, NUF2, NVL, OCIAD2, OGDH, OPA1, OPN3, ORMDL1, OSBPL7, OSTM1, OXSR1, P4HB, PAAF1, PAK1IP1, PAK2, PAPLN, PAPOLA, PCMTD2, PCYOX1L, PDE4DIP, PDPR, PDS5A, PDSS1, PDXK, PGP, PHC1, PHF14, PIGC, PIGL, PIGM, PIGV, PIH1D1, PIK3CA, PIK3R1, PILRB, PLAGL1, PLCXD2, PLEKHA1, PLEKHG4, PLGRKT, PLK4, PNISR, PNRC2, POFUT4, POLDIP2, POLE3, POLR1D, POLR2G, POP5, PPARD, PPM1G, PPP1R35, PPP4C, PRKCZ, PRPF38B, PRR3, PSMB10, PSMC3, PSMC3IP, PSMD13, PSME3, PSRC1, PTAR1, PTPN14, PTRH2, PTTG1IP, PURB, PVRIG, PWWP2A, PXK, PXYLP1, PYROXD1, R3HCC1L, RAB33B, RABEPK, RABL2A, RABL2B, RAC2, RACGAP1, RAD1, RAD23A, RAD51, RAD51AP1, RAD52, RAD54L, RAP2B, RAP2C, RBM3, RBM4B, RCBTB2, RETREG2, REV3L, RFC2, RFC3, RFC4, RFLNB, RHBDD1, RHOF, RIMOC1, RIOK1, RMDN1, RMDN2, RMND5B, RNFT2, RPL27A, RPL37, RPP40, RRM2, RRP36, RRP8, RSBN1, RSL1D1, RSRP1, RUVBL1, SAMTOR, SAP30L, SAPCD2, SCAMP1, SEC23B, SECISBP2L, SEL1L, SEMA3A, SEMA6D, SENP1, SERP1, SERPINB8, SERPINI1, SETBP1, SETD4, SH2B3, SH3KBP1, SHLD1, SIK2, SIRT2, SIRT3, SKP2, SLC25A14, SLC25A40, SLC27A5, SLC30A7, SLC35B4, SLC35E1, SLC43A3, SLC52A2, SLFN5, SMAD7, SMARCA2, SMIM19, SMIM29, SMPD1, SNRPA1, SNRPB, SNRPD1, SOCS5, SP1, SP140L, SPC24, SPG11, SPIN2B, SPMIP4, SPOPL, SPPL2A, SPRY4, SRBD1, SRM, SSRP1, STAM2, STK38, STK38L, STK4, STN1, STUB1, STX16, STX6, STXBP5, STYX, SULF2, SYNCRIP, SYS1, TAF5, TBCE, TDP1, TFB1M, THAP2, THUMPD3, TIMM10, TIMM8A, TIMP3, TINF2, TLCD5, TMA16, TMED5, TMEM154, TMEM161B, TMEM192, TMEM223, TMEM88, TMEM9B, TMF1, TNIK, TNPO3, TNRC18, TNRC6B, TOR1AIP2, TRAIP, TRAPPC4, TRDMT1, TRIM35, TRIP13, TRPS1, TUBB4B, TUG1, TUSC3, TXN2, TYMS, UBA5, UBE2D3, UBE2M, UBIAD1, UCHL5, ULK4, UMPS, UNKL, UQCC1, USP1, USP11, USP30, USP34, USP48, UTP25, VCAN, VEZF1, VMP1, VPS13B, VPS41, VRK3, VTI1A, WARS1, WASHC4, WDR4, WDR74, WIPF2, WWOX, YRDC, YTHDF3, ZBTB3, ZBTB4, ZBTB43, ZC3H18, ZCCHC9, ZDBF2, ZDHHC6, ZFHX3, ZFP64, ZFP90, ZKSCAN1, ZMYM6, ZNF117, ZNF12, ZNF138, ZNF148, ZNF18, ZNF195, ZNF211, ZNF224, ZNF23, ZNF251, ZNF254, ZNF26, ZNF264, ZNF268, ZNF273, ZNF286A, ZNF302, ZNF304, ZNF317, ZNF354A, ZNF416, ZNF420, ZNF44, ZNF451, ZNF496, ZNF511, ZNF564, ZNF567, ZNF569, ZNF581, ZNF585B, ZNF587, ZNF596, ZNF599, ZNF611, ZNF616, ZNF641, ZNF697, ZNF70, ZNF750, ZNF780A, ZNF79, ZNF805, ZNF823, ZNF846, ZNF91, ZSCAN2, ZSCAN20, ZSWIM8, ZWILCH
